Paper: PMC8045239
Gene lists read by software from the paper's tables and supplementary files (Rummagene). Names were converted to human gene symbols, whatever the organism studied; row order is not kept.

Column: 12920_2021_Article_953.nxml--Gene
Caption: Sixty genes and their **1**  Genes/loci and their variants investigated in the reviewed articles and their association with acne presentation and severityGenes involved in inflammatory and immune responsesACEIL1AIL1RNIL1BIL4RIL4IL10ITLN1IL17AIL17FIL17RBIL23RMAPK11, OVOL1MMP2NLRP3RETNSELLSEMA4BTIMP2TLR2TLR4TNFTNFRSF1BTRAF3IP2TYK2Genes involved in sebaceous gland function and activityADH7ARCYP17A1CYP19A1CYP1A1DDB2FSTIGF1HSD11B1HSD3B1HSD17B3LAMC2LGR6MUC1OVOL1PPARGSPECC1LSRD5A2VDRWNT10AGenes involved in both inflammatory and immune responses and sebaceous gland function and activityEGFRIL6IL8TGFB2Genes with other functionsBCL11AF13A1FGF2GLI2LINC00958LOC105378977RORCPINX1SUGCT
Genes (55): TNFRSF1B, FST, EGFR, ACE, IL10, IL17F, VDR, SRD5A2, TLR4, IL17A, IL23R, SELL, WNT10A, IL1B, NLRP3, IL4, DDB2, CYP1A1, GLI2, SUGCT, FGF2, PINX1, BCL11A, ITLN1, TNF, ADH7, RETN, HSD3B1, RORC, TGFB2, CYP19A1, IL17RB, HSD11B1, CYP17A1, TIMP2, IL4R, LAMC2, OVOL1, LGR6, F13A1, PPARG, IL1RN, SEMA4B, TYK2, SPECC1L, IL1A, MMP2, IGF1, TRAF3IP2, AR, TLR2, MUC1, HSD17B3, IL6, CXCL8
